Paper: PMC12322115
Gene lists read by software from the paper's tables and supplementary files (Rummagene). Names were converted to human gene symbols, whatever the organism studied; row order is not kept.

Column: 12276_2025_1493_MOESM2_ESM.xlsx-Table_S6_Top_genes_for_cluster-Unnamed_1
Genes (49): ACSL3 ACTG1 ADIRF ANXA1 ANXA2 AQP3 CCN5 CLCF1 COMT CSTB EIF1AX EIF2S3 ENO1 GSTP1 HMGA1 HMGB3 HSPA1A HSPA1B IFIT3 IGFBP3 KLK6 KRT8 KRT81 KRT86 LGALS1 MRPS6 MT2A NIBAN1 PDHA1 PEG10 PKM PRDX4 RBBP7 RND3 S100A2 SEMA4B SFN SH3KBP1 SLC25A6 SLPI SMS SNRPE SPINT1 STEAP4 SYAP1 TGM2 TMEM248 TXNDC17 VEGFA

Column: 12276_2025_1493_MOESM2_ESM.xlsx-Table_S6_Top_genes_for_cluster-Unnamed_2
Genes (46): ALPG ALPP B2M BCAM CAV1 CD24 CDC42EP3 CEACAM7 CRABP2 DNAJB6 DSG2 EIF4H EZR FABP5 FILIP1L GPX3 GSTK1 HBEGF HSPB1 KLK5 KRT7 KRT80 LAMC2 MSN MYL6 MYLK NPC2 OCIAD2 PDLIM1 PDLIM7 PLAUR PMEPA1 PRR13 PSG1 PSG4 PTTG1IP RUNX1 SLC16A9 SPATS2L TACSTD2 TFPI2 THBS1 TM4SF1 ZNF431 ZNF675 ZYX

Column: 12276_2025_1493_MOESM2_ESM.xlsx-Table_S6_Top_genes_for_cluster-Unnamed_3
Genes (47): ATP1B3 B3GALNT2 B4GALT1 BAZ1B BFSP1 BRD2 CCL20 CCN1 CDKN1A CLDN4 COX6C COX7C COXFA4L3 CREG1 CYP1A1 DHRS2 EIF1 EIF5 FTH1 H3-3B HSP90AA1 HSPA5 IFI27 IL24 IRF2BP2 ISG15 LCN2 MAP1LC3B MGME1 MT1E NAMPT NCOA7 ODC1 PLAU PTMA REEP5 RIPK2 RRBP1 S100A6 SETX SMIM26 SNRPB2 SNX5 TNFAIP2 TSC22D1 TXNIP WFDC2

Column: 12276_2025_1493_MOESM2_ESM.xlsx-Table_S6_Top_genes_for_cluster-Unnamed_4
Genes (50): ACTN1 ANKRD1 CALM1 CANX CCN2 CNN3 COL1A1 COL5A1 CSRP1 DIO2 DSP EDN1 EEF2 EFEMP1 FOS FTL GAPDH GPRC5A GSTA1 HMOX1 IGFBP7 IL7R ISYNA1 KLHDC7B KRT17 KRT18 MFAP4 MOSPD1 MYH9 MYL7 MYL9 NAP1L1 NREP PALLD PLK2 PLS3 PROS1 PTX3 RALA S100A4 SCD SERF2 SERPINE1 SGK1 SPARC STC1 SUB1 TAGLN TPM4 VIM

Column: 12276_2025_1493_MOESM2_ESM.xlsx-Table_S6_Top_genes_for_cluster-Unnamed_5
Genes (42): ARL6IP5 CLIP1 CPD CREB3L1 CTSL CXCL2 DHX15 DYNLT1 EGR2 EIF3K FBLN2 FN1 GPC6 ID2 IER2 IER3 IFITM2 KLF2 LENG8 LIMA1 LIPG LOXL4 LPCAT2 MBP MYO1E PCDH7 PECAM1 PNMA1 PNRC1 PRKCA PTPRG RASAL2 RBM47 RRAD SIRPB1 SLC16A3 SNED1 SQSTM1 TMEM70 TRIO VGF VMP1

Column: 12276_2025_1493_MOESM2_ESM.xlsx-Table_S6_Top_genes_for_cluster-Unnamed_6
Genes (49): AKR1B1 APLP2 APMAP ARF4 BIRC3 C1QTNF1 C3 CCDC3 CD44 CD59 COL8A1 CRTAP CSF1 CYP1B1 DDR2 EEF1A1 ERAP2 F2RL3 FAM161B FKBP1A FKBP4 FLG GRN HEG1 HERPUD1 HTRA1 IFITM3 IL32 KDELR2 KLHL5 LDHA MAGED2 MGST1 MT1F NDUFV1 NNMT OAF PEA15 PLOD2 PRKDC RDH11 RTN3 SAA1 SLC25A5 SLC7A5 SOD2 TUFM VTI1B YBX3

Column: 12276_2025_1493_MOESM2_ESM.xlsx-Table_S6_Top_genes_for_cluster-Unnamed_7
Genes (49): ACTB ANP32B ATP5MF ATP6V1D BRD4 C1QBP CALM2 CALR CCT4 CCT5 CKAP5 CKS2 DDX5 EIF5A ERH GLO1 H4C3 HMGB2 HNRNPF HNRNPU KARS1 KPNB1 MCM4 MYC NOLC1 NOP56 NPM1 PDLIM5 PFN1 PNN PRR11 PSAT1 PSMD7 PTBP1 RHOBTB3 SERPINB2 SET SLIRP SMC4 TFAM TIMP1 TMED10 TPI1 TRIP13 TUBB TXN TYMS YBX1 YWHAE
